Paper: PMC8611100
Gene lists read by software from the paper's tables and supplementary files (Rummagene). Names were converted to human gene symbols, whatever the organism studied; row order is not kept.

Column: v1.xml-Table_1-Genes
Genes (6): RUNX2, IL6, SPARC, BMP1, DMP1, DSPP
